Paper: PMC12580881 (part 4 of 6)
Source: Rummagene, which extracts columns of genes from supplementary tables. Genes are given as human symbols even where the study used another organism, and not in the table's order.

Column: CAS-116-3016-s003.xlsx-GSEA_hemato_stem_gmt-Unnamed_118
Genes (91): RNF2 MXD1 NLGN2 NCAPG NDUFB7 SURF6 CX3CR1 MRPL41 MORF4L2 LTF RNF181 PTGR3 PIBF1 NDUFAF3 PIM1 OXSM NEK4 NFYB PGLYRP2 ATP6AP2 SGSM2 NOP16 MOB3B NR3C1 NAV2 KCTD12 SF3A2 F2RL2 PHKG2 IL1RN PICK1 NRROS RALGAPA2 NIPSNAP1 FGGY NRM IL1B NAT8 STAM P4HA2 RUFY2 PHF13 PKD1 NCK2 RBM45 TRIM33 NGRN MMP9 NSMCE4A HDGFL3 CHMP6 PTPN22 KANSL1L PARD6A MAP3K8 PER1 NUCB1 EMILIN1 PIK3AP1 ODF1 OSMR RAB27B FABP5 HERPUD2 TIPE3 NUP43 RAB18 OR2B6 POLDIP2 LITAF PCLAF NSUN2 PDIA6 NEUROD1 NDUFAB1 PELI2 PLAUR PRXL2C PMAIP1 MX2 ODF4 DCBLD1 RNF167 TFPI NINJ1 TMEM107 NCMAP IL1R1 MAP2K6 NAALADL1 MIS18BP1

Column: CAS-116-3016-s003.xlsx-GSEA_hemato_stem_gmt-Unnamed_119
Genes (90): PNPT1 PURA MRPS11 PUS3 NTAQ1 FADS2 PCID2 OXLD1 NUDT14 NDNF NIN NLRX1 CXADR SIDT1 MAPK12 RPS26 ORMDL3 RABGGTB LPIN1 ATP6V0E1 NAXE PITPNC1 TSPAN5 MPHOSPH10 LY6K HHEX PARP1 NOCT RAB6B STEAP3 PEX13 PAK3 NDUFB9 POMT2 OCIAD1 S1PR1 OPALIN SF3B5 NECAP2 NLGN3 CHRNA6 PJA1 RSF1 PLAAT3 PEX11A NT5C3A PIGL NOTCH4 MKI67 RANBP10 PDE2A PON3 KLF1 IL2RB RNF215 NOP56 ESD PHAF1 FGL2 MORC3 NCS1 IL1RN RCCD1 PABPN1 TMEM200A NFIX TAMM41 THUMPD1 F2RL3 NUDC MYL9 HGSNAT NME1 PIK3CG MYL11 PIGM IL33R NPC1 PLAUR TNFRSF4 NDUFAF4 NCOA3 NLN PTPN11 MOV10 KDM5B NSMCE1 NFIB MAP7 DDX11

Column: CAS-116-3016-s003.xlsx-GSEA_hemato_stem_gmt-Unnamed_120
Genes (91): IL4R PDIA3 MYT1 NDRG1 PAK3 MARCHF10 NDUFB9 NRP1 NOL7 NOP53 PKN1 TMEM38B FIG4 HSPA4L KLF2 PLAGL1 TIMCC NUDCD1 MRPS18B NFKBIA NCOA7 RRAS2 NUF2 R3HCC1 TM2D3 MAPRE2 POT1 RANBP2 RALGAPA2 PFN4 PHLDA1 NNMT MX2 MRPL57 NTPCR NPC2 RCN1 IL6 LYN QDPR SBSN S100A10 PLA2G12A PARPBP SBK2 MPEG1 IL2RB NUP88 NINJ2 NNT PDLIM7 PELO FABP5 POLE2 KLF13 NIBAN1 PLCG2 OR7C1 EXOG SIT1 OAS2 FASTKD4 MARCHF8 NEMF NPM3 NDFIP1 NR1D2 PTPN2 HLF PLEC PON3 CHRNG NUDT13 PLCB4 PAG1 PLCH1 PKD2 P2RY2 PEX5 RAD23B SUPT16H NINJ1 NELFCD MSR1 TSPAN9 ATP6V1A CYBB SFPQ DENND2D TP53INP2 NUP54

Column: CAS-116-3016-s003.xlsx-GSEA_hemato_stem_gmt-Unnamed_121
Genes (90): NEU1 NPTN SCMH1 PLTP HTATIP2 UBR4 TMCO1 PLPBP PLEKHF2 NABP1 RBKS EXTL2 PDLIM2 NPEPL1 MAD2L1 PARP1 MXD1 PDC PAQR7 SAMD8 NTHL1 KLF4 TAL1 NOS1 OSTF1 PHF20L1 PAK6 PLK2 PPA2 NUDT6 DAD1 SLC16A5 INF2 NDUFS6 PWP2 NUP133 NUDT13 NFKBIE PGAP4 NDUFA6 ORMDL1 TEX2 PRR13 SBNO2 NKX1-2 FBP1 TPT1 PPFIA3 MTSS2 NFIL3 RARS2 NRIP1 PLEKHA5 ITGA2B MAST2 FAM32A MST1 OASL RGS9 NGLY1 SFR1 NOLC1 POR NOTCH1 MRPL18 KLHL24 SCAPER RARG FLVCR2 MCOLN2 PLAC8L1 TRIB3 PCDH20 OXCT1 DEPTOR PLK1 HMGA2 NUCKS1 ATP6V1B2 MTHFD2L CLK4 RABAC1 NT5C PPP4R4 MARVELD2 JUN PEF1 NONO RAP2B NEDD9

Column: CAS-116-3016-s003.xlsx-GSEA_hemato_stem_gmt-Unnamed_122
Genes (90): NUP155 NUDT17 PEG3 PHKG2 PXK DHDH FASTKD1 POFUT2 CNOT8 PRKAR2A PGM5 OAF SLC22A13 POU6F1 PDCL3 NT5C NUMBL RAD52 KRIT1 NFYA HMGCR NMI SGCE SENP7 RBM22 POLR2A NIBAN2 PAN2 RBM12B MDFIC MT1E PDE8B NDRG1 RASA1 PCDHB2 MAPK6 PCK2 OGFRL1 SARAF MBOAT2 NEDD4L OAS2 NAA20 NQO1 PTRH2 PAK1IP1 OGFR RIPOR2 PPDPF KIF18B NUDT4 SCMH1 RASGRF2 OSBPL9 TRIM46 NSMF PATZ1 UNC5B PPP2R3C POLR1B PLXNB2 FASN NUDT1 NKX6-1 MYD88 NINJ1 DAP3 THOC5 ATP6V1E1 MYL12B JUNB PCSK6 OAS1 PDZD11 FCGR2A HYCC1 KLRB1 INPP4B SCML4 NUDT12 FOXN2 PPP1CC TFRC TMEM234 PPAN NR1D2 PLK3 PLOD2 MATCAP2 MVB12A

Column: CAS-116-3016-s003.xlsx-GSEA_hemato_stem_gmt-Unnamed_123
Genes (91): NTRK3 FRRS1 MVP PLP2 ITGB3BP IFIT1B NUCB2 RMDN3 NWD2 PSEN2 MAPRE2 DHTKD1 PRDX6 FBXO45 TRIM58 HOXA10 SKAP2 MYO10 PHF3 MED10 SELE FEN1 RBM15 NR6A1 NUMA1 KIF20A PRNP MBOAT2 PI4K2A RBM47 TIPIN NUP37 L3MBTL1 RCL1 NUP50 OTUD6B KAT2A SCNM1 PLOD3 RAB10 PDK3 ATP7A CNTNAP1 PCMT1 KLRC1 MT2A PDE1A SCML4 NUFIP1 VEGFB TMEM178A FCGR2B PPP1R9A WDR91 PADI4 OR2S2 NGB DAPL1 SLC22A3 PDE7A PHC1 PCGF5 NSMCE1 NFKB1 PAFAH1B1 P3H3 PACS2 PHKB NNMT PPP2R3A PBX2 NABP1 POLR2F RBMX2 PPP3R2 SERP1 PPIC PCED1A OAS2 RASA4 NLRP3 MECOM PC NOD1 TRAPPC12 RACK1 PML NUP107 NECTIN2 PPIF NFKBIB

Column: CAS-116-3016-s003.xlsx-GSEA_hemato_stem_gmt-Unnamed_124
Genes (91): NHP2 PGAP1 NT5C3B OCEL1 RAD51AP1 PRCD NEUROG1 DERA FUNDC1 ONECUT2 NUB1 IFT80 TM9SF3 MYD88 PARP2 POLR3A RCN1 NOBOX MTM1 FKBP4 NUP155 LAMTOR3 PDE3A PACSIN1 PTPN13 TSPAN8 FFAR2 RAB21 COASY PABIR1 PIGV OPTN OTP HOXA3 PPP1R14B SGPP2 RBM22 OAS3 RASSF5 PHF12 PPP2R5A PCYT1A PIK3R5 YES1 PHLDA2 PRR13 PLP2 TULP3 NFKBIZ MCM10 PDLIM4 P2RX4 WDFY3 SLC16A2 PDE7A NRG1 PRX SELL RDH14 SELE MEGF9 PBX1 KIFC1 PRAMEF8 PHF8 ODF4 KCNJ2 NAMPT NUP205 SCO1 MET PELI1 MGST3 PPP4R2 SLC22A9 RBPMS FDX1 NRROS ATP7B PNP PEX14 PARP12 PON3 ITM2A RPL3 NINJ2 PAFAH1B2 TMEM186 KLRF1 DICER1 ORC6

Column: CAS-116-3016-s003.xlsx-GSEA_hemato_stem_gmt-Unnamed_125
Genes (87): MYADM NOVA2 PEA15 PDCL3 COL17A1 PAGR1 OAZ2 POLG2 OLFML1 PI4KA ZBTB4 MGA RERE IVD SLC2A1 PIM2 KDM4B REEP3 NAT9 POLR3F ORMDL1 HOXA5 PLAUR DFFB PLEKHO1 PARL KLRK1 PRKACB RIDA RABGEF1 RAD17 ATRX PSTPIP2 UBAC1 KLK6 PRR16 DIP2C NKIRAS1 POU2F2 PDK4 TTC7B ODAM FOS SESN1 NONO PRMT2 NUDCD2 PFKP TMEM97 REEP4 NFIL3 OASL FYB1 OSBPL3 PCYOX1L P2RX4 PPRC1 PRPF38A PARP12 NTSR1 NDEL1 SLC25A35 RCOR2 MS4A1 NT5DC3 SAAL1 SELL PARP14 PIP4P1 SH3YL1 IL33 PDCD4 FKBP11 PIGR PLSCR3 PADI4 PPP2R2A LDLRAD4 FGF3 PARVG PECR METTL8 PARP9 NSFL1C MCM5 RASSF3 SERINC3

Column: CAS-116-3016-s003.xlsx-GSEA_hemato_stem_gmt-Unnamed_126
Genes (92): OIP5 PHF20L1 PIM1 PCK2 UPK1A RDH12 NCAPH ATXN1 NUMBL ZDHHC21 TNS3 LGALS3BP REXO4 DHRS7 PC SH3BP5 PRC1 PM20D1 MYADM FLT1 TMOD3 PINK1 NDRG1 DISP1 SERPINB8 P2RX7 FOXJ3 PRKCB GAA NTN1 SATB1 PLP2 PBDC1 SLC30A10 PAWR PLPPR2 PANX1 POLB KLF2 NUP205 PRMT7 FMC1 P3H3 RESP18 HOXA9 PRKCH SEMA4B RFLNB MDFIC PDIA5 REEP4 INTS6L NKX2-6 PDK1 RFX1 PBX2 OCSTAMP NDUFB11 PIK3CD SLC2A4 POLR3G NSUN5 PDE6D ZBED4 PAH LAMA4 PRKCE JAK3 RAI14 PRKAA1 PRPH PIP5KL1 PEX7 OAZ1 OTULIN RIMOC1 PGS1 PTEN NPM1 MYO5C NLRC5 SHISAL2B KRT1 TUBB6 MFHAS1 OLR1 PARS2 COL26A1 PRR5L NUDT13 PLEKHF1 PHLDA1

Column: CAS-116-3016-s003.xlsx-GSEA_hemato_stem_gmt-Unnamed_127
Genes (91): RELT PDLIM1 RGS10 DLG3 PADI3 RNF138 SESN2 PLEKHO1 FOXK1 ZC3H7B POPDC3 MYOM1 SEPTIN6 SLC67A2 NDRG1 NR1D2 COL4A1 PLA2G4A MYL1 POU2F2 PHLPP2 DHX35 RNF128 PLA2G5 PDIA6 ITGAM PIP4P1 MIS18BP1 PDK1 PABIR2 NUDT1 NTRK2 SESN1 SH3PXD2A SLC9C1 PITPNM1 PREX1 RAPH1 PIK3AP1 PC PELI1 KLF4 PNRC1 PDHA2 PCCA SLC35H1 PARP10 PANX3 SKI PRKG1 RHEB FNBP1L ATXN10 TRAPPC13 JUP PPP1R11 RHBDD3 PRPF40B NMBR OSBPL3 NDUFC2 OAT PRKX PRKD2 LAT PDCD1LG2 PRPF38A LARP7 TNIK NUP160 QKI PHLDB1 FUT7 LIAS PHF12 NFKBIZ PATZ1 PDCD5 OSR1 OSBP2 NUP37 VASN RFWD3 PRXL2B ZEB1 HOXB3 TUBGCP4 PXMP2 POLD4 PCBP1 PFKFB1

Column: CAS-116-3016-s003.xlsx-GSEA_hemato_stem_gmt-Unnamed_128
Genes (88): OXT TRMT6 DHX8 PLA2G4C ITGB2 PLSCR1 SFRP2 PELI1 LBH PRR11 RPL23A PANK2 SLC13A4 PTGR1 PSD3 LRIF1 RMDN1 RNMT PCBP4 PLA2G12A FPGS DLL1 RIMOC1 PEA15 POLR2I LETM1 PEPD KLF6 SESN3 PARP12 QSER1 PAICS PPP1R14B NUDT6 PHTF2 MGLL GBGT1 COL4A4 PFKFB3 PECAM1 PALS2 PABPC4L SNRPB PLEC HPGDS RASGRP1 RUNDC3B MKI67 PRXL2A PCBD1 PDLIM1 XIRP1 MYO1F PCGF5 RNF180 NID1 UBAP2L AUP1 NEK2 NMU PIGP PRKDC PLCG2 ZCCHC4 KBTBD7 PRPF8 ZNF165 PDIA3 SIDT1 FNDC3B NR3C1 OTOA PROS1 OAZ1 GABPA RNF145 PML PPP2R2B POLR2E TPM1 OSM PHF23 PLAC8 PPP1R21 PFN1 QPCT NAA30 PJA1

Column: CAS-116-3016-s003.xlsx-GSEA_hemato_stem_gmt-Unnamed_129
Genes (87): LRRC1 OSBPL7 RPL29 PLD2 SH2D1A PARD6A GABPB2 LGALS1 PDSS2 PJA2 MS4A1 POLL PTS PELI1 SFMBT2 ORAI1 LCK NPPC QPRT PCDH10 NFYB STMN4 SLC11A2 RNASE4 P2RY13 PML DNAJB9 PPP1R3C MGST3 PLAAT3 TXNDC15 KDM7A RBPJ SPTLC2 PDE4B N4BP1 PRPS2 TPR RNF4 PDK3 PLEKHA6 USE1 PLEKHA1 AZIN1 ZFP36L1 DNA2 PIGQ KCNA4 SLC9B2 NT5E HSH2D PRKAB2 PIP4K2A PSENEN RNPEPL1 RPL34 S1PR3 FUT7 P2RX4 PGRMC1 PLEK PSMB6 NBEA PFKP NUFIP1 PHF13 PCDH15 PARP9 RPL24 PRRC2A PF4V1 PRC1 COLQ PTPRK PIMREG SH2D6 PGM2 RAB24 PLEKHA5 GADD45B KLF9 PDE3B PLCD4 PINX1 GCNT1 POSTN PPARG

Column: CAS-116-3016-s003.xlsx-GSEA_hemato_stem_gmt-Unnamed_130
Genes (87): PLCL1 STN1 PLXND1 PPP1CC QNG1 PLA2G2F PCSK5 PON3 PDE7B RPL41 SASH1 P3H2 QRICH1 PIWIL2 PLA2G7 PELP1 UBFD1 LGALS2 PARPBP ST8SIA1 PTGER2 RNFT1 KIRREL3 PDE3B FYTTD1 PNMA3 PSME3 NBEAL2 PLEKHA2 PJA1 PHKA2 NRTN PDE3A PMAIP1 P4HA1 MT1E PRIMPOL SLC12A7 SH3KBP1 PHPT1 LRRFIP1 PSMA5 PHB2 PPME1 PPY DNAJC1 GART KPNB1 SH3BP5 TRIP13 RPL32 PIP4P2 SHKBP1 GALK2 NSF PTAFR RAB3B KEL RPL14 HSPB1 ORMDL2 PYGM NUS1 B3GALNT1 ZMYM5 PRKCI PHF8 COMT MLF1 PRKCD PITPNB RTCA PEX1 PLEKHG5 SMC2 NR4A1 PSMB8 POLG2 GFRA2 LDLRAP1 RPL7A PEX3 NFE2L3 PMS2 USP38 P2RY14 REEP5

Column: CAS-116-3016-s003.xlsx-GSEA_hemato_stem_gmt-Unnamed_131
Genes (87): MT2A RASD1 PLCB2 KITLG OSBPL6 PLEC DNAJC2 NRP1 TRIT1 SIPA1L1 POLA1 PTPRS STK11 PPM1L GAS7 PITPNC1 LARP1 RPSA PMP22 PPM1J PROKR1 PLAAT3 P3H2 NSF SIK3 FZD7 GIMAP2 PTGER1 RPL7 OSM HSPD1 PRR3 GEMIN4 PPP2R2A PLA2G15 PLD2 POLR1A PNP RAB3IP NMT1 PLXNB2 RPL19 PRKACB UTP25 RELL1 COPA PAGR1 PBX3 RAB10 PNMT B3GNT2 ROCK2 LGALS3 DNMT3L PSME1 PRKAG1 SCHIP1 PDE3A PPP3CA PDE9A KLF11 PLCG1 P4HA2 PDXK VAMP4 SMC6 PROSER1 SCAMP5 RAD52 SLC14A1 NSMCE1 PTPN9 NCKAP1 LEF1 ZNF639 MACROH2A1 SUGT1 RPS26 PGM3 MMP14 POU3F1 PEX14 PLEKHF1 SI PFKFB1 PIM1 PLPP6

Column: CAS-116-3016-s003.xlsx-GSEA_hemato_stem_gmt-Unnamed_132
Genes (86): GGT5 SLC16A5 PLD3 WDR73 PCNT PCSK9 PYGB LAMTOR4 SLC25A28 PRPF40A SLC14A1 PNN SMPD3 POLR1C GIPR PRSS8 PRDM1 KLF3 POM121 RPS4X RPL22 RPN2 POLR2F NSMCE1 MAP3K1 NPY1R MTM1 RRM1 G3BP1 PKN2 LAS1L PUF60 PLCG2 PDLIM4 PNRC1 PMM1 PCDH10 PPARD SH3BP5 PPOX BAG4 TXNRD1 LGALS2 OSBPL11 SGSM1 PPP3R1 PLEKHS1 PON2 PADI1 STMN2 SYNDIG1 RPLP1 PDE6A LIG1 P2RY13 PFDN2 PHETA2 PNPT1 PRKAR2A PRPF3 PSRC1 PRPS1 POLD3 GBP4 RPL39 DOCK10 PIN1 PLEKHO2 PLOD3 RBBP6 RAB3IP RAB6A PHLDA1 IGFBP7 VPS52 DNMT3B NOTCH4 PXN PLEKHG6 COQ4 RALGPS2 PMP22 NUDT4 MMP8 RASA1 PRDM5

Column: CAS-116-3016-s003.xlsx-GSEA_hemato_stem_gmt-Unnamed_133
Genes (86): PLEK PRSS50 GLRX SLC17A9 PRKCD SPAG1 RAPGEF2 PYGL RBM28 NUP62 RPP14 PLEKHA2 DOK3 PPFIA1 PPRC1 POFUT1 PTPMT1 RPS18 PDK4 POMP NTF3 PRG4 PPP1R21 PNISR RAC2 PCYT1B SLC25A27 MMP9 PKNOX1 LGALSL PIK3CA SH3RF3 P2RY14 NRP1 PRDM1 G6PC3 PLPP1 LILRA2 LEF1 PLXNA2 PPP3CA PITPNC1 STX12 MTMR9 TBC1D16 PFKFB4 PRDX4 PAIP1 RPLP0 PON2 POLR2D POLR1B PIN4 RPS6KA5 PHLDB1 ZC3H11A NSRP1 IGLL1 MAP3K2 LAMP1 PMS2 PIK3R1 RAB5A PSCA PRKCQ PSG11 SLC2A6 GBX2 REXO4 RRM2 WDR77 PCSK5 RALGPS2 SLAMF1 GINS1 BAZ1A PPIC COX6B2 PRX PTH1R DUSP12 POLE3 PLAGL2 RRP36 PUS7 LGALS3

Column: CAS-116-3016-s003.xlsx-GSEA_hemato_stem_gmt-Unnamed_134
Genes (87): IL18 RABL6 PRIM2 BCAP29 RAB40C SLC49A4 PGM2L1 RSRC2 OSBPL11 PHF5A PUM3 YDJC POU2F2 PPP1CC COX7A2L PPP6R3 PPP1R21 PTPN9 MXD3 DRAM1 PDP1 RPS5 RCOR3 NUSAP1 RALGDS ODC1 LGMN PRKAG1 RPUSD4 PRKX GCA RAB31 PSTPIP1 PRELID1 PTDSS2 POU5F1 GALK2 SLC26A11 SYPL1 MYADM PITPNM1 RTN4 SLC16A13 PLCD4 RBX1 PLEKHO2 PNKP PPP1R14B RPLP1 POLA1 POU4F3 UMPS GINS2 SLC35D2 GM2A RALGPS2 LAMP2 PDCD1LG2 SPAG17 PRR5 PSMD6 POGLUT3 PRND PSME1 PIM1 SLC25A27 RFX8 PLGRKT PSMB9 ZMYM6 PKDCC PLD1 LILRB1 MAP4K5 PCID2 PPIA DUSP7 RAMP1 POLE3 RUFY3 SLC16A10 NT5DC3 PRKCE LILRA5 PNPT1 P4HA1 TBC1D2

Column: CAS-116-3016-s003.xlsx-GSEA_hemato_stem_gmt-Unnamed_135
Genes (88): PLXNB2 PTS PPCDC RPS6KA5 RBM18 MAPRE2 SLC16A3 LILRB3 PTPRN2 PRR5L OSTF1 REST PLK2 RALGAPA2 RAP1GAP2 POLD2 PRKG1 OCLN RABL6 WASF1 PRKRIP1 MYO1F PPIH PACSIN1 S100PBP PPA1 PDZRN4 SNAPC3 IPO11 TBC1D15 COX8C PPP1CC GINS3 LBR RAPGEF4 PLXDC2 PLA2G4A RGL1 LRRN3 RPP14 PRKAG1 PLA2G12A PSRC1 PHLDA1 RRN3 PRDX4 PLEK DVL3 TBC1D21 GART SLC37A1 PRKAR2A DUSP11 GNPDA1 SLC25A29 ZNF562 RAB11A BCAT1 RDH14 S100A11 PRKCB PRAMEF8 PIAS3 PPP1R7 MYL11 PCLAF PSMC3 PLRG1 SSBP3 PTPRJ LHX9 PLEKHJ1 PDZD2 SLC49A4 PRSS8 SAP18 PSME2 PAG1 GCHFR SPACA1 PRDM13 RAD54L2 PRKCZ LUC7L3 PTBP2 PRR11 PPP2CB PFN4

Column: CAS-116-3016-s003.xlsx-GSEA_hemato_stem_gmt-Unnamed_136
Genes (84): RFPL4B TEAD2 PALD1 PEA15 PLXNA2 IPO7 PXMP2 RAP1GAP2 POLR2F PPIF PREB PRDX1 PRRC2B PLAGL2 PPP2R5A PTMS GNS RIN2 PDCD1 PRKDC PTPN1 EAF1 RSL1D1 PSMA2 SSBP2 RGS1 RC3H2 PRDM4 MYLK3 PHOX2A PRKAR2A PARP14 ST3GAL4 RARA RPS16 WRN GATB RALGPS2 RAB11B MAFF PLXNB2 PRPSAP2 GINS4 PLPP1 PRKCB PRR13 MARK4 BCKDHB CP PTPRF PRADC1 LONRF3 PUM1 PROCR RPS8 EARS2 PPFIBP2 LGMN PTPRC S100A6 SLC25A33 REC8 SAMD8 PGBD5 PRKCH P2RX4 SLC44A2 ZNF583 NAPSA PNPLA2 PHTF2 RBM7 PRG2 SLC6A19 PLSCR1 GET1 PIF1 LTF RASGRP2 SPA17 LILRB4 TCIRG1 PARD6A PSCA

Column: CAS-116-3016-s003.xlsx-GSEA_hemato_stem_gmt-Unnamed_137
Genes (86): PTPRO GBP7 SSH2 PDK3 POLR2I PADI6 PHF5A PYROXD1 PYCR1 MEAK7 LOXL1 RPS18 CRADD RCAN3 GFI1 SCNM1 RAPGEF5 PRDX4 BCL2L1 PPM1F XK PSMA3 PXN RILPL1 PITPNA SDCBP PRR5L GK RGS2 PROCR ECPAS PIGT MAGEH1 PPM1G SLC2A3 ZNF706 PML RAB33B PROK2 PRMT2 PLEC PLK4 RBFOX2 PIK3IP1 PRKCD RAB3GAP2 TIPARP ST8SIA1 SLC30A6 RSRC2 PWP2 POT1 EAPP RBM38 PHLDB2 PCK1 RASGRP4 PRR16 PRKACB SMC4 PMS1 PRKDC PRPF19 IQGAP2 SPSB2 NAGS RSF1 GOLGA1 RIT1 SBF2 POU4F1 PRKCB RANBP3 NCAPH RBMX PSMD13 RAB3IL1 TMCO1 PSMD5 PRMT3 PBX3 RGS10 PTPN22 PLSCR1 LY9 LILRB3

Column: CAS-116-3016-s003.xlsx-GSEA_hemato_stem_gmt-Unnamed_138
Genes (87): SEC62 PNP PRSS27 PLP2 PRKCH RHBDF1 PTGDS PRRT4 PRKD2 SPACA1 PPP1R15A TNS2 SDC2 PCDH1 MED13L ST6GAL1 RABEP2 EDIL3 PIP5K1B ROBO4 RAB5C PTCD3 GCSH ZNF225 PTGIR PRMT1 GMEB1 BECN1 RBM26 RYK PRR5 PTGR2 RPS19 PSMD8 PTPRE RAB20 GPAT3 PGAM1 RASSF4 PIM1 LILRB4 POLD1 PLCB1 RBM4 SLC35B4 PSMD9 SLC38A6 CRB3 PPP1R16B RASGRP1 RALGAPB RTCB PTK6 STAT6 ISYNA1 PIK3R6 PSMD1 PUS10 PRXL2B PIGC NEFH LYZ RAB3IP RAB2B PPAN RGS9 RBX1 PGRMC1 PSME2 TMEM222 LPAR1 STAT5B PYY PPHLN1 MAOB SEC14L1 EEF1D RNF39 SNAI2 PERP NEK2 PSMD10 RCAN3 GFRA1 PLEKHO1 LINS1 RENBP

Column: CAS-116-3016-s003.xlsx-GSEA_hemato_stem_gmt-Unnamed_139
Genes (84): BEX3 SLC35G1 RARS1 RBKS PTK2 RCAN3 PSMD5 RALBP1 LPAR4 GEMIN4 MAL PSMD3 ITGA9 PYCARD RDH5 PLEKHF1 PSD3 RIC8B STK4 SEPTIN6 PROS1 PSPH PMS2 PSMG2 RHOB RAPGEF2 PTPN22 PGLYRP1 PTPRG PIGF PRPF38B RAB20 GMFG RABL6 MEF2A SCP2 RAB34 SEC24D LMNB1 TIPE1 RAB4A RAD52 PPP4R3A RFESD CRIPT PSMB8 RPS6KA3 NPPA RHOBTB3 PSMA3 GPHN PTPRT TRMT9B SF3A3 PNPO GGTA1 PTGR1 EFNA1 RPS23 PNPT1 PRPF31 PCDH9 PHLDA1 ZWINT REEP3 ST8SIA1 SSBP2 EHD2 NFIA SEC23A ROR2 LIMS1 PLAU RACGAP1 PLAC8 PLD4 MAPK3 PTPN6 SUZ12 PRKCZ SLC3A2 PPARG RBM47 PLTP

Column: CAS-116-3016-s003.xlsx-GSEA_hemato_stem_gmt-Unnamed_140
Genes (84): NIPA1 PLEKHG4 ST6GAL1 RILPL2 GMNN RBMXL1 EIF2S1 PYGB RENBP RASAL3 SLC48A1 PTDSS1 PSMB6 MAN1C1 GRAMD2B PSTPIP2 PML RASD1 GMFG REV3L SFPQ PUF60 RAB9A PTPN12 RACGAP1 RPS7 PRR5L SIK1 SKIC8 LPL RNGTT RACK1 PSTPIP1 PROSER2 RABGAP1L TANC1 SELENOM SEC23IP S100A5 BID PCGF2 PPP4R3B PLEKHA4 RORC LRP2 EGLN3 PTGR2 PSME1 RHOB PRKRIP1 SLC4A8 RAD51 MEOX1 PTPRA TSPAN17 NRP1 TPST1 RGS2 PHF13 PLK4 ITM2C PTGER4 SOX4 PTCD3 RAB6A RANBP10 POP4 CRKL MCL1 LMTK2 PRAF2 RCAN1 RNF216 PPIH PHYHD1 RNF24 SWAP70 PIN1 PTK2B SUDS3 RGS1 PPIL3 POLA1 GGCT

Column: CAS-116-3016-s003.xlsx-GSEA_hemato_stem_gmt-Unnamed_141
Genes (85): RPS8 LNPK SYPL1 MINDY3 RHBDD2 PTPN22 RASAL3 RAD52 PTTG1 PIP4P2 QDPR POLA1 RAC1 TSPYL5 RAB40B PTPRJ PLEKHH3 RHOF PTRH2 PRSS41 PTGER1 PTMS RABAC1 RAP2C ST8SIA1 GNB4 SMTNL2 PLPPR5 SPEF2 RFLNB PSMC5 PLA2G4A S100A6 PTPN1 SAMD10 BIRC2 GID4 RHOV RORA PRTFDC1 PRR7 NQO1 SUN2 PTK6 RAMP1 NUDT4 MTOR PPM1E PRDM5 SFRP4 ELMOD1 RIPOR1 POLD4 RPS3 GMPR LRRC49 GSTM4 PCLO PKNOX1 TCF7 PTGER4 RDH14 ITPRIPL2 SH3D19 LRIG3 PRRG2 RANBP9 RAP1B SEPTIN10 RASGRP1 RNF128 SARDH RERE PTGDR2 PNPO CRY2 RAB22A SIT1 TRIP12 MARCHF2 EID2 SLC25A3 RBM11 PROS1 SLFN12L

Column: CAS-116-3016-s003.xlsx-GSEA_hemato_stem_gmt-Unnamed_142
Genes (83): RAB10 PTTG1 RABGEF1 PLAUR PRSS58 RAPGEF6 SHQ1 SYT11 PTCD2 PLAT PUM3 JADE3 RNF185 MEGF9 POLE TDRKH PEBP1 RFFL TVP23B RBM33 SLC16A6 RABGGTA RBMX2 PLIN2 SLC6A2 TSHB LRP11 SNCAIP RAB20 RAD50 GLB1 CRYGD SASH3 RBM38 RNF7 LYPLA2 SEPTIN6 GTF2IRD2 ELOVL7 RRP1B PUM1 RAD51AP1 NUSAP1 SASH1 RPS6KA6 SPRED1 RUFY2 PPWD1 PTPRA REXO4 SNAI1 POFUT1 PSRC1 PTMS PTK7 RASSF3 NSMCE3 TAF12 S100A9 BLMH LPCAT1 RNF123 PTGER4 RILPL1 PLA2G7 ELOVL6 RFX2 SLC38A2 NAP1L1 GOLGA5 PSMB9 TASOR2 PSMD13 RALB PRSS2 PLSCR4 RGCC PSMB4 PTPRC RAMP1 POLE2 RDM1 RHBDL3

Column: CAS-116-3016-s003.xlsx-GSEA_hemato_stem_gmt-Unnamed_143
Genes (82): RCBTB1 SIAE H2BC18 LRRC4C QDPR RIOX2 SNRPA1 REL POLR2E PSMB10 RNF6 SCAF11 PLVAP SPSB1 PMF1 SBK1 RGL2 RAPGEF5 PYCARD GPT2 BLVRB RGS20 EN2 PSTPIP2 PSME2 RNF183 PUS7 SLC43A3 TAF5 RBM10 RAD52 JUP SLC7A6OS RAB20 S1PR5 PROX2 PPP2R5D NF1 SPRY4 MMRN1 PRC1 PURA TAOK3 SLC4A7 GMDS RASA1 RAB27B NTN4 PSMB8 RBMS2 RASAL3 RFX7 PTGES2 UBXN2B LYZ RPS16 RIOK3 PHLPP1 PSMD4 PTP4A2 RORA GOPC RALBP1 EMC6 RRBP1 RBPJ RPS6KA2 RAB5B TSPAN33 CSF3 PRSS8 RAMP1 SERINC5 RAD1 ODC1 PLBD1 RBM17 LRG1 TDRKH TET1 RTKN POU2AF2

Column: CAS-116-3016-s003.xlsx-GSEA_hemato_stem_gmt-Unnamed_144
Genes (86): MMP8 RANBP1 RCSD1 PRDX5 PLEKHA3 KCTD15 LRRC28 TGFBR3 RERE SLC12A9 PUM3 EMILIN2 SAMD8 RGS10 SRSF10 GMPS PYROXD1 ENAH RAP1GAP2 SEMA3D PMS1 NXPE4 PWP1 PLCD1 PLXNA3 RPL13 RAB17 UPK3BL1 PRIM2 PRDX4 RUFY2 RGS14 GPR15LG PTGIR RBM18 SNAPC5 RAMP1 SEC14L3 CSNK1D PIERCE1 RRAS2 PCLAF TTC17 SRD5A1 HACD4 SDHAF2 RAB8B TENT5A RELB SMCO4 RAPH1 PSMB9 PRTN3 RAB18 SAMHD1 RNF130 SNX17 PSRC1 NFE2L2 MMUT PTCD2 RBP1 BMAL2 TASOR2 PSMD8 RTTN RASA3 MAFB RBM28 RPL32 RBM10 PTGER2 RMDN3 SHB RALGDS RNH1 H1-4 RASA2 TBX1 RAD50 SLC7A6 RYK RFXANK LTBP2 POU5F2 RPP14

Column: CAS-116-3016-s003.xlsx-GSEA_hemato_stem_gmt-Unnamed_145
Genes (84): TBXT PSG4 H1-5 OAS1 POLD2 SDHC RAI2 BMI1 MRPS18B SESTD1 PUS10 PTPN1 RHOH RAD51 MAF PLEKHA5 GNA15 SAMHD1 TULP4 SS18 RBM12 RASAL3 SAGE1 RMDN3 PLEKHG1 POU2F1 LYVE1 RDH10 TET1 RAP2B SIGIRR RHOB SELENBP1 MMP9 CSNK1E RNF135 RAD51AP1 PRCD RASA3 RNF149 PRIM1 RPS16 TGFBR3 QPRT RTBDN SORBS1 RCOR3 MAGEF1 RELCH RPL3L PYGM PRPSAP2 RDM1 REV3L SNRPC RGS10 SCYL2 UQCC4 PSMD9 QTRT2 KCTD3 SBDS ENO1 RCHY1 RCN2 STAG3 PLN PCNA PTGDR2 SLC7A6OS TIMP2 RPL24 SMAD1 RASGRP3 NFKBIA SEC61G ENDOU RPP40 RCC2 RPS6 GPR160 SPN RAB5B RBBP8

Column: CAS-116-3016-s003.xlsx-GSEA_hemato_stem_gmt-Unnamed_146
Genes (83): RAB34 PLEKHB2 MNDA TFPI SEMA3D NR4A2 RER1 SLC8B1 SSBP2 PLPP3 PRDM8 RARA RPL5 PRR12 SDCBP2 M1AP SEMA7A SELL TFEB SORL1 RBL2 RRH RFLNB RGS18 RASSF4 H2AC13 RELL1 RBPJ UCP1 MSMO1 RELCH POLE4 RAG1 RHOG ENTREP3 RBM11 PSMA5 R3HCC1 SKIL VGLL1 RRN3 RBPMS2 PTGER1 RENBP KDM5B PLSCR4 SIRT3 ERI1 RMND1 MAPK13 SAMD4A GPR171 RPS15A RTL6 RANBP1 BNIP2 PDCD1 SRM OASL TLR1 RAP1B PRDX1 RBMX2 CSRP1 RPN1 PYCARD RNF19B MAGED2 RAB11FIP5 STXBP2 RMDN2 RAD51B SCGB1A1 RFXANK RNF7 SMAD2 RFX1 SPAG7 PSMD11 TNFRSF4 RELB SERINC5 GNAS

Column: CAS-116-3016-s003.xlsx-GSEA_hemato_stem_gmt-Unnamed_147
Genes (82): H2AC4 RGL2 RASGRP2 RANBP3 MACIR PROK2 RGS18 RIOX2 RLIG1 RSAD2 EPB41L4B UPK3B TGFBR3 BNIP3 MAP9 RABL6 PRPS1 STK38 OR10X1 SPHK2 PTPN1 RNF121 SKAP2 SLC9A6 PPIH RALGPS2 RAD51 SEMA4C PTH2R SARDH TNIK PLXDC2 PLP2 RMND5A PTPRE RNF34 RAB8B RPS16 RETREG1 RGS1 RBFA TNFRSF9 RPS19 RAP1GAP2 REEP4 RERE RFX5 SEMA4B SASH1 MEGF6 RNF123 STAMBPL1 RCBTB1 SEC24A VWA5B2 RRP36 RRAD SEC11A RAB5C NR5A2 GPR65 MT1E KHDRBS3 RELL1 SYNGR3 RAB1A ERMAP SPOCK2 GNB4 SLC22A17 SLC44A1 RPF1 SCN4B RRAS CST9L SMARCAD1 MPEG1 RHEB SLC39A8 PERP TIRAP RBPJ

Column: CAS-116-3016-s003.xlsx-GSEA_hemato_stem_gmt-Unnamed_148
Genes (84): CTDSP2 TOM1L2 H2AX SMARCAL1 RTP4 ZFP92 STARD3 SLC44A2 RGS13 PPP3R2 RHOF RAD51AP1 STRIP1 MT1F RNF19A SQSTM1 PRDM1 KIT OSGEPL1 RCN1 RFWD3 MS4A6A SAC3D1 RFTN1 RSPH9 RETREG1 GPRC5A RARS1 SESN1 MARCKS RIT1 RAPGEF6 PGAM1 PLSCR1 PMP22 RHOH RALGDS SDC3 RRH MAP4K5 RGCC BNIP3L PYGO1 RPL7 RTL6 SEC16A GNPNAT1 SEPHS2 NREP SNRPC EPRS1 RGS14 USP22 ROCK2 SLC4A11 PSAT1 RREB1 RPF2 RGS10 TLR8 MELK RAB11FIP5 RELB TLR1 RRBP1 RAP2A TCF7 ERO1A RAD51B SLC27A2 HEXB SPINT2 RNF149 SLC15A3 RNF214 RNF187 RAB18 SATB1 RBM14 SCNN1A TNFSF9 RIF1 RAB3IL1 SEPTIN3

Column: CAS-116-3016-s003.xlsx-GSEA_hemato_stem_gmt-Unnamed_149
Genes (83): RAB4B RIPK3 RNGTT SLC66A3 PTPRU RGS10 RPAP1 SSBP3 TMIE RAB3IL1 UTP4 SDF4 ST3GAL2 SETD4 SERPINB8 PRDX5 RCN1 REN MARCHF2 RIOK3 NUP160 PTGER2 LAPTM4B RHOH REEP5 H2AZ1 RPL13 RD3 RMND5A ESCO2 SAMD9L SERINC1 P4HA2 RGS3 SAP30 RNF41 RAN SH3RF3 BRCA1 TRAT1 EPYC RRBP1 RPL13A GNPTAB TNFRSF1A RAB3IP SLC16A6 SEPHS1 RNF145 TNIK RUFY1 RSRP1 GPT2 MT1G RBM47 RIMOC1 SLC36A1 SMAD7 HLA-DMA RFFL POLR1B RIN2 RNF157 STXBP1 RSAD1 PRDM16 TLE4 STAT1 PLD4 MATN2 SELPLG MYBL1 SMYD3 SCN3A SAFB RBPMS2 SELENOV RRN3 MINPP1 SNX12 RAB33B RIGI CTNNBIP1

Column: CAS-116-3016-s003.xlsx-GSEA_hemato_stem_gmt-Unnamed_150
Genes (83): LIMCH1 SERPINA1 PAQR4 MYL4 RRAGD ERGIC1 MEDAG SLF2 SFRP5 ODF2 RNH1 SGSM2 RGS3 RNF166 RANGRF SLC41A1 RABGAP1 VAMP1 PROCR S1PR4 RAC2 TNFSF8 SH3BP5 PRKAA1 RILPL2 PLIN2 SAV1 RAD1 RAB5C POU6F1 GRIA3 SOCS2 MARCHF8 SEMA4F SERPINC1 RXRB RPL17 RAB4B CTNND1 RBL1 SHLD2 MMP9 PWWP2B BRD1 RPA2 SUV39H1 SAP30L RNASET2 H2BC14 RGS2 SLC43A1 RUVBL2 SBK1 SNX27 MT1H STAMBPL1 TRAPPC5 PSMA7 ESPL1 RPLP0 RPP14 RFC3 SALL2 TNIP2 RTN4RL1 RNF213 RPAP3 RPRD1A RPAP1 STAP1 SYVN1 SAMSN1 HOMEZ SCUBE3 REEP5 TREML2 GOPC SNF8 TMEM109 SF1 RHOF SELP SGSM1

Column: CAS-116-3016-s003.xlsx-GSEA_hemato_stem_gmt-Unnamed_151
Genes (82): SFXN3 TAF15 PPP3CC RIOX1 ROR1 SBF1 RPL32 MT1X PTK6 RNF19A NCF2 RPL36 PAFAH1B2 SAMD14 RIMOC1 PXT1 PAQR9 SEC14L1 SLC66A3 H2BC3 RNF216 MCUB SIX3 SDHA RYR2 SERTAD1 SACS HPD GRPEL2 ESAM SAP30L SEC61A2 MNDA SIAH2 SCAF8 RPS25 SIK1 RPH3A SHISA5 SYF2 TOP2A RPL3 RUVBL2 RAP1GAP PLK4 VDAC2 SSBP2 RASGRP2 TTC28 RIOK1 SESN1 BRD7 SDC4 RFC5 SMARCA2 TANC1 GORASP2 LPIN1 S1PR5 RIPK2 MEST RPL10 SIGLEC10 SRSF3 SNX12 RANGRF RNF130 TTC17 RPA3 RAB8B SF3A2 TOM1L2 ETF1 RPS6 SH3TC1 PSMB9 TMEM141 RALBP1 PROX1 STX12 CUEDC1 SMC4

Column: CAS-116-3016-s003.xlsx-GSEA_hemato_stem_gmt-Unnamed_152
Genes (84): SMARCE1 RORA BRD8 SLC71A2 SCARB2 RPRD1B RPS6KA2 HPS1 RPN2 PRDM1 SH2D1A H3C12 RNF2 SEC61A1 SGIP1 NELL2 SRSF6 RBCK1 SIAH1 SEC24D SELENOS SGSH RPUSD2 SLC22A12 SHMT1 PARM1 SYNE2 PLP2 SEC14L1 TOP2B SEMA3C ZBTB14 SESN1 TMEM170B SINHCAF RASGEF1A PTGER2 ST14 RPL35 RWDD4 SF3B3 TRIM9 RALGAPA1 ETV6 RAB25 RPLP1 PRR16 SLPI RPF1 TIMD4 CUL2 RMDN3 SMIM13 SOX4 GPATCH4 RNF135 SGCB RABGGTA RPL6 RND3 SCRN3 RUFY2 MT2A PALM2AKAP2 RPAP1 LRCH2 MID2 RPL36 RIOK1 TARS2 SELENBP1 TTYH2 SIX3 SKIL RSAD2 MOGS TTC3 SASH3 GSTM1 EVI2A TAF8 SATL1 RHD RAB3IP

Column: CAS-116-3016-s003.xlsx-GSEA_hemato_stem_gmt-Unnamed_153
Genes (83): RPA2 RHPN1 SERPINI1 BSG RAB5IF NEXN GYS1 SMPD1 PRF1 MGST3 IDS SATL1 SIAH2 SFSWAP SGPP2 RGS1 TBC1D4 ROCK1 RPS18 RTF2 H4C2 GRIA3 SMPDL3B SEMA7A USP24 SH2D3C RNPEP EXOC5 SLC22A17 SMIM19 PTTG1IP RPL7L1 SLC16A5 SPAM1 PLSCR1 RBP3 RASAL2 STAR RPP14 SERPINA2 MMP15 EVA1B SEMA3F SH3BP5 SFRP1 PRRT3 RAI1 TPCN1 SGK3 CUX2 MACROH2A1 SIPA1L2 TSC22D2 SDC3 TASP1 RPS8 PDE4B TGIF1 ZFAND6 RTP4 SDF2 MOSPD3 RRN3 MTRF1 SEMA4D RPL36A TMA16 SLC22A2 RTTN RUNX2 SLC12A7 SAFB2 SEPTIN1 RUNX3 TMEM185B SCPEP1 PC RNASEH2B SIRT1 TXNDC9 STAM RRH RNF126

Column: CAS-116-3016-s003.xlsx-GSEA_hemato_stem_gmt-Unnamed_154
Genes (85): PEG10 SIGIRR RUVBL1 NID1 RRP15 RCSD1 IFI30 SMYD3 SERF2 EXOC6 SENP1 POLA1 RYR1 RRBP1 MMP2 TBC1D31 SIAE RP1 TMEM108 ROM1 RUFY1 PRKCA RPL6 TRAT1 RFXANK ROBO1 RPS6KA2 RPS19 UBD SIDT1 SDF4 SERPINB13 EXOC3L2 MINDY2 TTC3 MXI1 SH3GL1 RWDD4 SGO1 RYR2 USP28 RESP18 SSBP4 SH2B3 ZFR2 SLC2A8 GSTM4 MAP7 TCF20 RREB1 PCCB MRC2 RSAD2 HDHD5 SEC14L1 TMCO4 SLC11A2 SFTPB SLC24A2 SLC32A1 RAB12 SLBP PRRX1 RPS25 SLC2A1 CXCL10 SEPTIN10 STXBP3 SELP SNX9 SLC23A2 SIT1 RIOK3 SACS SEMA6D RHAG SAMM50 SH3KBP1 BTBD1 SNTA1 TMEM266 RDX STAT6 GZMA SCARB1

Column: CAS-116-3016-s003.xlsx-GSEA_hemato_stem_gmt-Unnamed_155
Genes (79): SIMC1 IFIH1 BTBD2 RGS5 SATB1 SDF4 SIX6 RRS1 TMEM50A SDHB SUCLG2 RAI14 RPH3AL RHOB PRC1 PRSS12 PDE4A RPS6KB1 SPICE1 SLC16A1 RGL1 TERT RRM1 SLC41A1 SDAD1 MS4A3 SIRT2 SHE SLC37A1 HELLS SEPTIN9 SSH2 RRP15 SIKE1 RRAGC TBC1D9B UTP25 STRADA SERPINF1 UBTD1 PHF14 SLA RPS18 GSTO1 NKG7 SLC25A41 SERPINB9 SH3BGR SGTA SEC24C MAP9 RHEBL1 SLC36A1 TMEM45A SLC25A30 F2RL3 SLAIN1 SEMA7A MMP23B SOCS6 SLC17A3 RIPOR2 ZFYVE16 SACS MXRA7 SEC24D SEC23IP TREML2 PTPN21 CYB5R1 RPS8 TMED1 UGGT1 SAMD9 SRGAP2 RUFY3 GZMH SEC16A EXT1

Column: CAS-116-3016-s003.xlsx-GSEA_hemato_stem_gmt-Unnamed_156
Genes (84): TESC SF3A2 SLC25A17 TMEM167A HERPUD1 TRIB2 STAB1 SART3 SEPSECS PDIA2 SGF29 TMEM9 F10 SATB1 GTF2A1L WLS SIT1 SKIL TARS2 UNK SERINC5 SELPLG ZMYM4 TCN2 PTPN13 PHOX2A RNF144A SUN2 SELENOH FAAP20 RSL24D1 MYCBP SLC11A2 SLC39A2 MKRN1 SERTAD1 STN1 RPS25 RPL6 BTK RRM2 SESN3 SH3GL2 PTPRZ1 SCAI SH3BP2 SELP RTF2 SHISA4 SECTM1 SPC24 IGF1 URI1 SLC35F1 RAP2A MN1 RTN4 RHOG SETMAR SLC9A5 SAA1 H2BC17 RUNX2 SLC34A3 RRAD SSH1 SEC11C SAMD9L MAST4 SESN1 SELENOS RPAP1 MS4A4A SIPA1 SHF SLC25A3 PRDM1 TNFSF13B SLC25A39 NPL RPS26 SH3BGRL2 SLC17A9 SLFN12

Column: CAS-116-3016-s003.xlsx-GSEA_hemato_stem_gmt-Unnamed_157
Genes (85): RPS7 SFXN4 PGAP3 SIGLEC1 RNF217 SLC15A2 SAA2 SELENOT SELP SLC29A2 SLC25A13 SERINC1 SHROOM3 SELL SLC41A1 GTF2I SLMAP PRDX4 SIT1 SAMM50 SEMA3E S100A10 SH3PXD2A SF3B2 PTPN22 SDF4 SLC2A3 FABP9 MS4A6A RCBTB2 TBC1D15 TMEM9B OLFM4 UTF1 SESN1 MMP8 STX6 RPUSD2 SLC49A4 USP8 IGFLR1 N4BP1 SUPT20HL1 STK26 CYP1A2 TEC SEPTIN8 RNPEP SAV1 MOGAT2 SH3YL1 SESTD1 SOCS1 SATB1 PIK3C2B SLC35B1 SLC12A7 STIM2 TMEM68 BUB3 SLC17A2 SFMBT1 SKA2 SLC36A2 SHCBP1L S100A8 HMGB3 RAB33A XKRX SLC25A3 RPS5 SAMD4A SELENOS SLC31A2 ZNF444 S100A11 MBLAC2 SLC2A2 H6PD SLAIN2 TTC27 F13A1 STAT1 TGFBR3 TNFSF9

Column: CAS-116-3016-s003.xlsx-GSEA_hemato_stem_gmt-Unnamed_158
Genes (85): SKIDA1 SLC1A2 TTC28 MCM5 TIMM10 ROR1 SDCBP2 HMGCS1 SLC36A1 SLC35B1 S100A13 SLC6A18 SIAH1 SLC22A2 SH3BP1 TENT5A SGK1 PKP4 NAP1L1 RASAL2 SH3KBP1 WHR1 HDC ZBTB20 MOB2 SINHCAF SLC2A8 TAF9 FADS2 SPINT2 GTPBP10 UCP2 RTN4 SEM1 SLC27A5 SLC37A1 NCAM2 SETD7 TACC2 ZNF574 FAM107B RIPK3 SLC17A2 SF3A1 TNFRSF18 SEC24D TMPRSS6 SLC23A3 OLIG1 RPS9 RAB3D STIL RTCA MORC4 SMAD6 SLCO1A2 SLC12A2 SEPTIN5 SAMSN1 CYP2B6 PGAP6 IL10RA TADA1 SIGIRR SENP6 SGCB BUD23 SAP30 SLIT2 SFMBT2 SEMG1 SLC26A2 SLC35E4 S100A4 SF3A2 SESN1 XCL1 VCAN FYRD1 SATL1 SOCS2 SLC39A8 SCARA5 PRF1 SLC30A10

Column: CAS-116-3016-s003.xlsx-GSEA_hemato_stem_gmt-Unnamed_159
Genes (81): ME3 SAE1 SDF4 TOR1A SKAP2 H2AZ2 ZBTB4 SLC30A6 SPTLC1 RBP1 IL10RB SLFN12L TATDN3 SLAMF1 SKIL TFRC SLC4A7 SCN10A SLC25A20 SMYD5 SLCO2B1 SLC41A1 HES5 SLC30A4 SERPINA4 SERPINB6 CYP2C19 RUVBL2 TTC3 SLAIN1 SLC9A6 FYRD1 S100A8 RREB1 SAP30 TBC1D16 MOSPD1 RASA4 FASTKD2 SLC15A1 TIMM44 SLC27A1 SLC22A8 TBX21 VCPIP1 XKRX SLC22A23 PRIM1 FASTKD4 SCHIP1 SH3GL3 SYT13 NFAT5 SLC39A10 SPTLC2 SERPINE1 MRGPRF TPBG SLTM SLN SLC39A1 FAM43A NCAPG SELENOS PASK C11orf58 SLC12A7 SMARCC1 RNASEL SP5 SERTAD1 SERTAD2 SDF2L1 SHFL UNC5B PLK2 HNRNPAB SMAD7 PHLDA2 SH3YL1 SF3B1

Column: CAS-116-3016-s003.xlsx-GSEA_hemato_stem_gmt-Unnamed_160
Genes (79): SERPINB6 SELENOI SLC25A5 SMYD1 SLAMF1 MTSS2 RCC2 TEF SMAD7 SMC1A TMCO4 SLC25A39 IL18 TEP1 SRFBP1 SLC17A7 SMAD4 SLC25A42 SERPINE1 SMIM1 VRK3 TACC1 POU4F1 SLC11A2 PRIM2 SH3BP2 PHYHIP VSTM5 SLC25A19 SCIN SIGMAR1 SLC15A3 TCEAL9 SLC17A6 SEMA6C SHISA5 HDHD2 SERPINB9 SLFN13 HIVEP3 NCF1 PCSK5 SLC35D1 SHPRH TRIM21 NFIB TLN1 SLC30A1 SMARCA2 SNRNP200 SCN8A SMAD5 S1PR1 SNRK SAP30 SMC4 FBXO33 ST3GAL4 HSP90AA1 SEC24D USP28 FASN RECK SDHC SLC52A3 C1D SEMA4D ZFP37 ZEB1 SIGIRR SLC24A3 MPP1 SERPINI1 SPAG1 RWDD4 SLA TRMT10C TDRD5 CYP4F3

Column: CAS-116-3016-s003.xlsx-GSEA_hemato_stem_gmt-Unnamed_161
Genes (79): SMOC1 C1QBP RHOQ SERPINB8 NCF2 TGFBI MEGF6 TSPO SCAMP1 TNFSF8 SMPDL3A SLC35G6 CYTH2 FCGR1A CDC50A PIH1D2 SKP2 TGFBR1 TEAD2 NLK SEC61G SLC12A7 PF4 SMIM3 TRUB1 SMARCA2 SDC4 SH3BP4 SERPINB1 SHFL HSPA1A SPC24 SEPTIN9 SLC25A44 SNX7 HEG1 HK3 SLC25A10 SIVA1 SMC4 TCEANC2 SMYD5 RNASE4 PPP1R15A SMIM8 SLC27A1 MRC1 SLC66A2 SLC5A3 SIAH1 SLC25A29 FBLN2 SOX4 IPCEF1 SLC44A1 TERF1 SLC2A4 SPICE1 TATDN2 SEPTIN11 SESTD1 ST6GALNAC4 SRPX2 SLC39A1 USP32 VWA3B SERPING1 ZMYM2 SLC23A3 SPHK1 SFPQ RAB11A MYO1D WBP11 SLC37A1 SLC18B1 SLC25A15 SMC5 ZNF318

Column: CAS-116-3016-s003.xlsx-GSEA_hemato_stem_gmt-Unnamed_162
Genes (82): SLC4A8 SLAIN1 SKIC8 SOCS5 ZNRF1 TUBG1 SEC24C HSPA1B SLC25A37 SMG6 SLC39A4 HERC6 SLC35E4 TMEM255A HLA-DQA1 C4A SOCS3 TGIF2 SLCO3A1 SLC4A9 SNX22 RNF138 SNED1 TSPAN6 SNRNP40 PIK3R2 DCPS SNRK SHISA5 NADK2 PF4V1 USP53 SERPINB2 SLC27A1 TIFA MREG SLC25A13 SLC6A6 SPOCK2 SHMT1 SLC30A9 SLC35B1 TFAM SPN SLC9A1 SOX1 TBC1D14 SLC33A1 SLC5A7 RAD51 SH2D1A SPOP TNIP1 SMARCC1 ITCH TMEM43 SLC47A1 WDR31 STAT4 SGK1 NDRG2 SSBP3 STAM YKT6 SET SF3B4 SMC5 PPP4R3B MEIS1 SMN1 SIMC1 SLC44A1 THBD ZNF318 SLC6A8 FBXL19 NONO FCGR2B SMO SERPINB9 RNF151 SPPL3

Column: CAS-116-3016-s003.xlsx-GSEA_hemato_stem_gmt-Unnamed_163
Genes (79): PLPP1 SLAMF8 SPATA6L CAB39 SOHLH2 SIGLEC9 SLC2A8 REEP5 TLN1 SMC2 SLK TIFAB SLMAP HIBADH MEST SLC9A8 SLC25A4 SLFN12 SLC12A2 HSPA4L TBC1D4 STIL SMAD7 SPTBN1 SUPT6H TK2 DCUN1D5 SOS1 SOAT2 ST6GALNAC3 NOPCHAP1 ITGB7 PROX1 SIX3 SGO2 SERPINB8 SPG11 SMARCC1 UTP25 TWSG1 TMPRSS11E NIPAL3 TRIB2 TGS1 RORA SEC61A1 SLC25A45 SIGMAR1 YTHDF1 HNMT SLC41A1 SPRED2 TVP23B SLC25A19 FBXO21 SLC9A9 SMYD2 WNK3 SHMT2 TMEM50A NCAM1 SORL1 SRM STAT3 SSTR3 SLC66A3 ZNRF1 SLC44A1 RPGR SLCO5A1 SLC39A6 SLC13A3 MTF1 SMG9 SPTSSB SNRPN PIK3R5 ZRANB1 FDPS
